Source: Rummagene, which extracts columns of genes from supplementary tables. Genes are given as human symbols even where the study used another organism, and not in the table's order.

Genes (13): RAPGEF3 IL1A CXCL8 GAPDH RAPGEF6 RAPGEF2 CXCL10 IL6 RAPGEF1 ADCY9 IL1B TNF ADCY4
Column: JEM_20230577_TableS6.docx-0-Gene

Paper: PMC10432851
